Paper: PMC7294137
Gene lists read by software from the paper's tables and supplementary files (Rummagene). Names were converted to human gene symbols, whatever the organism studied; row order is not kept.

Column: JCMM-24-6070-s005.docx-0-Gene
Caption: method, relative to GAPDH or U6. The primers used here were shown in Table **S1**  Table S1  Click here for additional data file
Genes (27): LRP6 WNT11 SFRP4 WNT4 SFRP5 CTNNB1 SFRP2 WNT2 LRP5 FZD1 WIF1 DKK1 CCND1 WNT7B WNT5A WNT9B WNT3 SFRP1 WNT10B SOX9 MYC DACT1 DKK3 WNT1 EZH2 GSK3B WNT3A
